Paper: PMC8274477
Source: Rummagene, which extracts columns of genes from supplementary tables. Genes are given as human symbols even where the study used another organism, and not in the table's order.

Column: fcell-09-686395.nxml--Protein
Caption: in the microarray. Interestingly, 260 of these proteins were co-interactors of LUBAC and OTULIN (**Table 1**)  The list of interacting proteins shared by LUBAC and OTULINSMARCE1SMPD1SOHLH2SORBS1SORBS3SORDSOX6SPATC1SPRR4SRA1SRRTSRXN1SSBP1SSBP2SSBP4STARD7STAU2SULT1B1SULT1C2TAF6TAF9BTBXAS1TCF7L1TIA1TK1TLE3TMEM116TRIM24TRMT12TRMT2ATSTTTC9TTC9CTTLL1TUFMUNGVASPVAT1WBP2NLWIPF1WWP2XAGE3XDHXPNPEP3XRN2YAP1YEATS4ZADH2ZFYVE1ZNF207ZNF385AZNF385B
Genes (48): A1CF, ABCA8, ABI1, ABI2, ACO1, ACOT7, ACSL6, ADAMTSL4, ADAT3, AKAP8, AKR1C3, AKR1D1, ALDH16A1, ALDH4A1, ALKBH2, ALKBH3, AMBRA1, AMOTL2, ANGPTL2, ANXA3, APTX, ARPC1B, ARPC3, ASS1, ATIC, BAG6, BCAR3, BCS1L, BLVRB, BPHL, C1orf74, C1orf94, CBLN4, CCNB1IP1, CDCA3, CELF1, CFAP298, CFAP68, COASY, COL8A1, COL8A2, CPT1A, CRY2, CRYZ, CSNK1G1, CSRP1, CSRP3, SPACA9

Column: fcell-09-686395.nxml--Protein_continued
Genes (52): CSTF2T, CTBP1, CTBP2, CUTA, CYB5R1, CYRIB, DARS2, DCX, DDX6, DECR2, DHODH, DLG3, DNALI1, DNM2, DOK1, DTX2, ECI2, EIF4G3, EIF4H, ELAVL1, ELAVL2, ELAVL4, ELN, ENAH, EVL, EWSR1, F2, FAAH2, FAM120B, FAM81A, FKBP1A, FOXP4, FSCB, FSIP1, FUBP1, GAPDH, GBGT1, GCLM, GMPPA, GPT2, GSTZ1, GTF2B, HCFC2, HGS, HNRNPA1, HNRNPC, HNRNPD, HOMER3, HSPD1, HTATIP2, IDH1, RAMAC

Column: fcell-09-686395.nxml--Protein_continued_1
Genes (44): IRF2BP1, IRF2BP2, ISCU, ISG20, ITPKB, IVD, KCNAB1, KCNAB2, KDM1A, KHDRBS1, KHDRBS3, KIF23, KLHDC9, LAG3, LARS2, LONP1, MAGEB1, MAPK1, MAPK3, MBNL3, MBP, MCCC2, MCM7, MIF, MISP, MPST, MSI2, MTHFD1, NABP1, NCOA3, NECAP2, NFYC, NME2, NTPCR, NUDT16L1, NUDT6, NUMBL, NUP42, ODAM, OLA1, OPHN1, OVOL2, PABPC3, PABPC4

Column: fcell-09-686395.nxml--Protein_continued_2
Genes (51): PAK4, PCBP4, PDCD6, PFKP, PNKP, POGZ, POP7, PPP1R13L, PRAM1, PRR30, PRR35, PRRC2B, PSMB4, PSRC1, PTK2, PUF60, PXK, PYCR2, PYCR3, QKI, RAB2B, RAB5A, RAB5C, RALY, RBM12, RBM3, RBM42, RBM46, RBMS1, RBMS2, RPL30, RPLP0, RPP25, RSKR, RTCA, RXRA, SAMD4B, SAMHD1, SATB1, SCEL, SDS, SF3B4, SH3GLB2, SHMT1, SIRT3, SIRT5, SKIL, SLC25A16, SLC30A6, SLFN5, SMARCAL1

Column: fcell-09-686395.nxml--Protein_continued_3
Genes (52): PTGR3, SMARCE1, SMPD1, SOHLH2, SORBS1, SORBS3, SORD, SOX6, SPATC1, SPRR4, SRA1, SRRT, SRXN1, SSBP1, SSBP2, SSBP4, STARD7, STAU2, SULT1B1, SULT1C2, TAF6, TAF9B, TBXAS1, TCF7L1, TIA1, TK1, TLE3, TMEM116, TRIM24, TRMT2A, TST, TTC9, TTC9C, TTLL1, TUFM, TYW2, UNG, VASP, VAT1, WBP2NL, WIPF1, WWP2, XAGE3, XDH, XPNPEP3, XRN2, YAP1, YEATS4, ZFYVE1, ZNF207, ZNF385A, ZNF385B

Column: Table_1.docx-0-Name
Caption: of these proteins were co-interactors of LUBAC and OTULIN (Table 1, Figure 2A and **Supplementary Tables S1-S3**)  Detailed list of potential interacting proteins shared by LUBAC and OTULIN  Click here for additional data file
Genes (233): A1CF, ABCA8, ABI1, ABI2, ACO1, ACOT7, ACSL6, ADAMTSL4, ADAT3, AKR1C3, AKR1D1, ALDH16A1, ALDH4A1, ALKBH2, ALKBH3, AMBRA1, AMOTL2, ANGPTL2, ANXA3, APTX, ARPC1B, ARPC3, ASS1, ATIC, BCAR3, BCS1L, BLVRB, BPHL, C1orf74, C1orf94, CCNB1IP1, CDCA3, CELF1, CFAP298, CFAP68, COASY, COL8A1, COL8A2, CPT1A, CRY2, CRYZ, CSNK1G1, CSRP1, CSRP3, CSTF2T, CTBP1, CTBP2, CUTA, CYB5R1, CYRIB, DARS2, DCX, DDX6, DECR2, DHODH, DLG3, DNM2, DOK1, DTX2, ECI2, EIF4G3, EIF4H, ELAVL1, ELAVL2, ELAVL4, ELN, ENAH, EVL, EWSR1, F2, FAAH2, FAM120B, FAM81A, FKBP1A, FOXP4, FSCB, FSIP1, FUBP1, GAPDH, GBGT1, GCLM, GMPPA, GPT2, GSTZ1, GTF2B, HCFC2, HGS, HNRNPA1, HNRNPC, HNRNPD, HOMER3, HTATIP2, IDH1, IRF2BP1, ISCU, ISG20, ITPKB, IVD, KCNAB1, KCNAB2, KDM1A, KHDRBS1, KHDRBS3, KIF23, KLHDC9, LAG3, LARS2, LONP1, MAGEB1, MAPK1, MAPK3, MBNL3, MBP, MCM7, MISP, MPST, MSI2, MTHFD1, NABP1, NCOA3, NECAP2, NFYC, NTPCR, NUDT16L1, NUDT6, NUMBL, NUP42, ODAM, OLA1, OPHN1, OVOL2, PABPC3, PABPC4, PAK4, PCBP4, PDCD6, PFKP, PNKP, POGZ, POP7, PPP1R13L, PRAM1, PRR30, PRR35, PRRC2B, PSMB4, PSRC1, PTGR3, PUF60, PXK, PYCR3, QKI, RAB2B, RAB5A, RAB5C, RALY, RAMAC, RBM12, RBM3, RBM42, RBM46, RBMS1, RBMS2, RPL30, RPLP0, RPP25, RSKR, RXRA, SAMD4B, SAMHD1, SATB1, SCEL, SDS, SF3B4, SHMT1, SIRT3, SIRT5, SKIL, SLC25A16, SLC30A6, SLFN5, SMARCAL1, SMARCE1, SMPD1, SOHLH2, SORBS1, SORBS3, SORD, SOX6, SPACA9, SPATC1, SPRR4, SRA1, SRRT, SRXN1, SSBP1, SSBP2, SSBP4, STAU2, SULT1B1, SULT1C2, TAF6, TAF9B, TBXAS1, TCF7L1, TIA1, TK1, TLE3, TMEM116, TRIM24, TRMT2A, TST, TTC9, TTC9C, TTLL1, TUFM, TYW2, UNG, VASP, VAT1, WBP2NL, WIPF1, WWP2, XAGE3, XDH, XPNPEP3, XRN2, YAP1, YEATS4, ZFYVE1, ZNF207, ZNF385A, ZNF385B

Column: Table_3.docx-0-Name
Caption: Detailed list of potential interacting proteins of OTULIN  Click here for additional data file
Genes (70): ABHD5, ADGRE1, AKR7A3, ANKRD10, ANKRD16, AURKA, BIN3, BOD1, C11orf16, C4BPB, CBR3, COL4A3, CRIP2, CTF1, CTNS, DCX, DCXR, DPH2, ECHDC1, EFHC1, EXOC7, F7, FANK1, GAGE10, GAGE2D, GALE, GALK1, GANAB, GLRX5, GMDS, GUK1, HAO1, HNRNPK, HSF1, IMPDH2, LYPLA2, MARK4, MARVELD2, MEF2B, MMP19, MRPS11, MTMR2, NDUFAF2, NOSIP, PDZD7, PHGDH, PKM, PSAT1, PUS3, RAB6B, RHPN1, RMI2, SHANK2, SNTA1, SNX3, SNX8, SOCS3, SSX3, SYNJ2BP, TAF9, TBCE, TCP11L1, TGIF2LY, TPH1, TRMT6, TTC9B, XAGE2, ZFYVE19, ZMAT4, ZNF830
